Paper: PMC11230535
Gene lists read by software from the paper's tables and supplementary files (Rummagene). Names were converted to human gene symbols, whatever the organism studied; row order is not kept.

Column: pone.0305273.s003.pdf-0-Unnamed_0
Genes (23): NF1, BRCA1, CSMD3, TP53, FAT4, FANCD2, MSH6, FAT3, FANCE, PTEN, MLH1, MSH2, KRAS, ATR, ATM, MUC16, KMT2C, CDK12, PMS2, CHEK2, BRIP1, FAT1, NBN

Column: pone.0305273.s005.pdf-0-Unnamed_0
Genes (21): BRIP1, CSMD3, KMT2C, MLH1, BRCA1, FANCD2, KRAS, NBN, MUC16, PALB2, ATR, CDK12, NF1, FAT1, FAT4, PTEN, TP53, RB1, FAT3, ATM, BRCA2
